Gene lists read by software from the paper's tables and supplementary files (Rummagene). Names were converted to human gene symbols, whatever the organism studied; row order is not kept.

Genes (1805): ERVFRD-1, FOXO3, PTCRA, DDX17, STRAP, C2orf66, POMGNT1, EFR3B, NAA38, TMEM14C, PIGK, PEBP1, CAPRIN1, RAB23, MRPL12, CD99, SEC22C, C9, TM7SF3, ZC3HC1, MED28, PHTF1, MTMR12, MYZAP, OGG1, C6orf118, CXADR, NOS3, TASOR, SEMA5B, APOBEC3C, FASLG, PPM1B, PDLIM4, TBL1Y, MAGED4, MCUB, ALPI, AMPD1, INTS3, SLC22A2, NOTCH4, MARCO, CRNN, TMED9, SCAMP2, TMBIM6, KANK2, BDNF, CPLX1, BAX, KDF1, MEX3B, MYL3, HDAC11, AHNAK2, PPIL1, C6orf89, FAM156A, PTN, LARGE1, MOGS, PLCB1, RPL18, SIM1, MSI2, LRP10, ZNF280D, TXNDC9, SLC31A1, MRPS24, EXOSC4, SLC22A24, DEFB119, TRABD, C16orf95, EXOSC10, CTSH, ISG15, ZNF34, MXD3, ZBTB9, LIPT1, MRGPRX4, ST6GALNAC6, TMEM11, ZC3H12A, IL1R1, HMGXB4, EGR1, CASQ2, EPDR1, ZNF182, H2AC14, SIRT4, ZMAT5, LBP, NLK, F10, TTC7A, FAAP24, PLEKHF2, SMIM1, FLVCR1, DRC8, CCDC120, ZPBP, PSMD9, PLEKHG3, IFT54, RAP2B, TNR, MAL2, TWIST1, SPATS1, ERI2, CERT1, CDC16, ARPC5L, GTF3C6, SECTM1, FGFRL1, HARS1, ZSCAN21, UVRAG, PLAAT1, PREP, HINFP, CD6, GET1, AFG2A, DNAJB8, DMTN, TIGD6, SPAG4, EHD2, NBL1, KRT79, NOL8, TCF12, SIDT1, PINX1, CLSTN3, RNF138, MAVS, SGSH, EIF3F, MRTO4, CITED2, TADA1, LAMB3, PPM1G, SLX1A, ALG2, LOXL3, MYL4, IGFBP7, REEP6, CTSC, ERBB3, SNRPG, MAP3K9, GPC3, LGALS12, CPNE1, NAMPT, RARS1, RNF166, RNF146, HYCC1, PCM1, ATRNL1, CCNE2, HCN2, HSPA2, TRIR, INTS14, SKP1, ZNF844, DHX33, CIAO2B, ARHGAP26, MAGEB10, XRCC4, CA10, CLDN3, SBNO1, PAAF1, CSNK1A1L, RAB40AL, MCTS1, IBSP, VPS39, DNAAF9, LETM2, ARF4, ABCC6, COMMD5, SFTPD, STAU1, MRPS28, PQBP1, UTP23, NEK8, PHLPP1, BHMT2, TRAPPC6A, LYZL1, GINS2, UBE2G2, RTL8A, OR2B6, DCUN1D1, TMEM179B, TWF2, UBA2, SYT13, NECTIN1, HOXC8, PPP4R4, PLA2G5, IL6ST, SAE1, NFIA, OR1A2, BTC, HDGF, COL10A1, ZNF133, CYP11B2, NKIRAS1, IAPP, SYNPO2, MRPL48, EIF3M, NRBP1, CPEB1, TM9SF2, SLC36A2, ZNF770, OCIAD1, LTV1, GPR75, GGA2, LFNG, APOLD1, H2BC15, BRDT, AASDHPPT, SACK1B, ETV5, ICOS, RMC1, RPL10L, PAH, TDP2, UGT2B10, PAGE2, DNMT3B, MSTO1, DHX57, ZNF554, MCTP2, SEPSECS, VAMP1, BEND6, PHYHIP, FRS2, NEK3, GLYATL2, FMNL2, CD160, PCDHB9, RAG2, RPL19, HSD17B11, YIPF4, ZNF268, STARD3NL, TIMM17B, LSP1, PDE6C, DDX53, CRH, SLC22A13, USP25, TRUB2, CDK5RAP1, MACROH2A2, QTRT1, SRSF1, LPAR4, PCNP, SCAND1, GAS2L3, AMY2B, DHFR, PRPF38B, MPL, SUMO3, MAF1, SLC43A1, MROH7, RSPH3, NLRP3, FAM110D, CZIB, SENP7, SHOC2, GPR34, LAT2, LCMT1, NOPCHAP1, PNPLA2, SNAI3, FST, DRC5, PARVA, STN1, DGCR8, MTARC2, AURKB, MZT2A, HDHD3, ARL6IP5, TNS2, CLOCK, LURAP1, PRKCZ, MED29, PEX3, AATF, EID3, MAOB, MAPRE2, PDCD6, FEV, TPD52L2, TIPE1, RAB3GAP1, SPN, RAB29, TIMM21, HOXB9, CEP126, KIF26A, TRIML1, BRD7, KBTBD4, KPNA2, APOBEC2, TIPRL, PRR23E, CAMKK2, PSMA8, TBL1XR1, AKR7A2, CYSRT1, SMARCA4, RAB19, FSCN2, RAB30, TNFSF14, FAR1, SPINK5, GTF3C2, PSG5, ENSA, ARMC7, DPH1, ATXN7L3B, WNT5B, PDIA4, RND3, IREB2, POLR1G, RALB, RDH12, QRICH1, LRRC58, MRI1, BTBD16, KIF18A, AP5S1, MYL6B, CLASRP, ELMO2, LNPEP, FAABTP, ANGPT4, UBAP1, PLAC8, TUT4, EHBP1, SMS, SMC6, RGS10, ZNF134, TRIOBP, FGB, EXO5, RAB6B, RAB9A, RNASET2, GTF2IRD2, TCAIM, UGT2B7, LPCAT2, ZNF610, PRAME, B4GALT7, DDX25, MTNAP1, C1orf56, MAGEB1, SPAG16, DIABLO, ZRANB3, CLCA4, UCHL5, CLEC18C, DPYD, SUB1, PYGO1, ST6GALNAC2, ZNF420, FNDC4, CCDC82, GGT5, UGT2B4, RPL9, PCDHB7, WASHC3, IFNA4, TMEM50B, IL10RA, HNRNPR, KCNH1, EIF3L, OPRD1, NYX, POLR1C, SAP30L, ZMYM4, PPL, NEDD9, SSTR5, FUBP1, PAX2, SCYL3, NSUN2, LMBRD1, REP15, MICALL1, MFGE8, PTGER4, SIK2, BFSP1, FAM151A, PTGES3, FN3KRP, EIF2AK1, LAPTM4A, MYORG, SERPINA7, DTNA, ASB1, NEU4, ASB13, DCT, ST3GAL4, MAGEC3, PSMD3, TNMD, TMEM186, RPP14, STK33, KNG1, PLSCR4, TECRL, CRISPLD1, SLC7A9, MGST1, FBXO24, ODF1, SSX4, TPO, OSGEP, SNX21, ANKRD10, HGSNAT, CAPNS2, PLAUR, HIF3A, PSMD5, HIRA, TRPM1, ATF4, CNN1, WDFY2, OXA1L, RAP1A, CSF3, SENP2, C19orf38, RBM6, ZNF551, CYRIA, HPRT1, H4C8, KANSL1, TMEM108, ATG16L1, NFAT5, AFF1, PPP3CA, SCN1B, FNDC7, TBPL1, ARL8B, PDHX, HSD17B10, SMG7, UBE2C, ERLIN2, DSTYK, C6orf58, FAM111B, OTOA, MEAF6, DCTN3, NAT14, TNFRSF13B, ADNP, LIPC, SMARCD1, SLC17A3, NIPSNAP3B, DNAJB2, GPX2, SHE, ADIG, UGT3A1, APOOL, LAMTOR1, COPS8, DFFA, POLR2A, TAF11, FSHB, VPS26B, POLR3E, ISCA1, HEATR5A, DKC1, ADAM7, SYNGR1, CHCHD7, DHRS1, PSMB3, DLX1, DHX32, TJP2, SRGAP3, F5, KIF5B, SSU72, ZNF776, MMP2, PDE4C, NIP7, RPL23A, RHCG, ISOC2, CHMP1B, EN1, PSME2, GPATCH8, EDN2, CNTN2, C1orf116, R3HDML, CDPF1, MAGEA11, TXNDC11, HCK, RAET1E, PPIA, PTTG1IP, FAM124A, KCNC1, JADE1, DHDDS, XRCC3, TIMM22, CANX, SLC36A3, RPUSD2, FNDC9, ANGPTL3, PRKRIP1, ARLN, ARHGAP15, TWNK, CGB2, TSC2, GSTM3, ZBTB24, PABPC1, TIFA, CHD9, FARSB, BTN3A2, IQCE, VASN, UPK1A, NECTIN4, SRXN1, TBC1D9B, CD36, APC, PNP, TMEM39A, EBP, CASC3, PRLR, FXYD5, DYRK2, HGF, ST8SIA4, TRAPPC3, ETFA, BMPR1B, ADSS1, CARNMT1, MPV17, HEMK2, THBS3, HIGD2A, CARD19, UBE2T, BEX2, HADH, EID2, CCL22, ABCB1, TSSK4, RTP4, ASCC1, DLX4, TRMT9B, PNCK, SCAF4, SLC38A2, GPBAR1, GPT, EPS8L1, RPL36A, MYLK, SLC30A7, ZNF580, ACBD6, TEDC1, HRAS, RFTN2, MGRN1, PCYOX1, GLRX2, TMBIM4, ZCCHC2, CDV3, COX16, TCP11L2, NEUROG1, CMBL, RBM8A, FBXW7, TSPAN2, MSANTD4, GSTP1, OSGIN2, HADHB, CD96, C3orf38, CPA3, PIH1D2, PKN2, UBE2S, ADGRG7, CHLSN, NYNRIN, KCNH5, ACOX2, CDC42, ABHD11, FAM135A, ZC3H8, CHMP6, MRPL39, SCGB2A1, SDC3, NFKBIA, ZNF485, METTL22, RIC8B, DHX30, ATP6V0D1, MLST8, WBP11, INF2, XKR8, NLGN4Y, CAPN2, IGFBP6, ARHGAP10, MED17, SMYD1, RRAD, SNAPIN, BZW1, CSH2, ZHX3, PYGM, SLC68A1, PRKAG3, TC2N, DTYMK, TMEM268, USP3, ERN1, PPP1CB, OS9, CSPG5, NRBP2, GNB2, GTSF1L, RNF139, RLIG1, KCNK1, OLFM4, CDH6, NEFL, PHETA2, POFUT1, STMN3, C1orf159, RPS11, UGP2, TMEM126B, BCL2A1, PDCD5, CTNND2, SSBP2, CNGA2, ACOT9, SLC46A2, TOM1, ECM2, PCMT1, GNPTAB, KIR2DS2, ZNF266, TMPRSS2, PRELID3B, BIN2, ZNF224, KIAA1328, FMN1, DCTD, FKBPL, ZFP36L2, CDCP1, FIGNL1, DNAJB14, MZB1, ETV1, VSNL1, VCAM1, UCP1, KCTD17, CFL2, ZNF212, CYP4B1, SCGB3A1, RAB37, RSPO2, OR1J2, SSR4, ZC3H7A, PRSS57, DRC3, KLHL12, TAF10, NAXE, SPATA46, AP3S2, FZD8, TEX36, TRAPPC11, PURG, CLDN6, LGALS9B, CAPN13, JDP2, MYL2, COQ7, AGR2, EXOC4, OR2J2, GPR61, BCAM, ADAM11, KAT5, PLP1, E4F1, PRADC1, RAB21, ECD, ATP2B4, KRT72, SMIM29, PSMA6, LANCL2, ANKRD55, CAPN3, FAM163A, ADAM10, MAB21L2, SPINT1, NUP160, TMTC3, DPY19L4, PHYHIPL, KCNE4, TDRD1, CFHR2, ADH4, SPRR2G, LRRC32, JHY, MVD, PLK5, TNNI3K, ARSF, RHOH, CBX5, TMUB1, HACL1, SDHA, GPR173, SLC18A2, HLA-A, TMEM208, SLC12A3, HMG20A, SERPINA10, ZNF141, GBP2, PDLIM1, NXNL1, SLC44A1, SPAG8, SYT9, NUTF2, MANEA, LDHD, CTNNAL1, RAB36, NEURL2, SCAMP1, ST3GAL6, ATRAID, C1orf50, KLHL18, THAP11, MICOS10, HES6, RHOA, TCEA2, SRPX2, HEYL, KCNQ5, OSR1, OTX1, CD53, KRAS, ADGRA3, LYG1, H1-0, RDH11, RSPH14, MMP19, RHO, ASPA, MEA1, PLEKHA5, UGT1A9, DPEP2, SEC11C, AK1, SPECC1, GNL3, VPS11, ZNF335, GMEB1, RSL1D1, S100G, WDR77, CCDC102A, C5AR1, SPRR1A, METAP1, WDR17, RNF17, BNIP3, ATM, BEGAIN, NMD3, FAM133B, TEFM, GPAA1, DUSP11, ELOVL6, HBA2, EAF2, DRD2, PCGF1, AKR1C2, OTULINL, MITD1, CYP2E1, TSNARE1, TRPV4, LMOD1, ATP6V0A2, P4HB, MBOAT7, KRTAP10-10, WDR46, MEN1, CCT6A, LGALS3BP, MTRES1, PAIP2, ANKRD22, FGF11, ARHGAP17, C15orf40, SASS6, PSG6, ZC3H7B, ZFAND5, ANKRD23, STXBP3, SLC2A12, ABCF2, GZMM, NBPF9, MB, H3C1, GDF3, SLC47A2, ABCB9, TRIM74, COLEC10, TNFRSF1B, GOSR1, CCL1, DELE1, GRM2, ANKS3, CYP2S1, DDX52, GRM1, MARCKSL1, MCOLN1, RPL36AL, GHRL, LOXL2, GPR146, KIF7, TNPO2, SDF4, SSC4D, ZBTB45, RND2, GPR84, UBE2H, RAB22A, VENTX, SF3A2, TMT1B, PDHB, PDE3B, SLC39A2, ZNF169, EVC2, MFAP2, ZNF707, PRX, EPB41L5, GOLGA2, GRB2, SMYD3, MED1, NARS1, ZSCAN2, NAA25, PAX4, CPM, EDEM3, PARK7, CEACAM3, TSACC, H2BC12, YBX3, CAMK2B, CCR3, SPI1, TSPAN6, LDLRAP1, HSPA4, ATG4A, CNDP1, ADAMTS12, KARS1, ADA2, PYGL, FAN1, MAP1LC3A, UGT2A3, NKX3-2, SCGB2A2, EDEM2, TSPO, CAMTA2, CFI, RPL34, C1orf52, RCN1, GAS2, AARS2, RNF123, NUDT14, H2AZ2, VWC2L, IFITM2, BIK, CMTM7, NME6, ORMDL2, REEP2, CYP2A7, MRPL18, PBRM1, CDKN2AIP, CTSS, ZBED5, GNPNAT1, TTC23, DMP1, CYP2F1, TTC31, MYOZ1, SCML4, GADD45A, HLA-C, USP30, WDR76, CAPG, KLK11, FANCI, TERF1, RABGGTA, ESPNL, TNFSF12, TOE1, ROM1, MAPK3, STAG3, SERF2, CYP2C19, ARL14, FUCA1, TMEM123, KIF13A, ADI1, RNF220, ATF6, ADAMTS14, FADD, NMUR2, TAGLN2, NOSIP, OR1L1, CDKN2C, TRAPPC8, ZDHHC15, CDK9, PNLDC1, DYRK4, NAA35, C9orf72, CYP27B1, THAP12, SLC9B1, YTHDF3, CBFB, TNFSF4, ODAPH, AKAP8L, ITGB1BP2, RNF150, TPRA1, ANKRD13C, SLC3A2, MRPL4, RAB33A, FLRT2, ARHGEF9, MLX, RPL11, SFI1, RIPK1, SERTAD3, TM2D3, NUP62CL, STAT5B, SGCB, FAXDC2, MCCD1, TAC1, NTF4, PIM1, ATG14, ALDH1L1, NDUFB8, AP1G2, EPHA5, GAMT, RXRB, ECE1, CCL13, PDE4D, ZCCHC17, DPYS, NCCRP1, NAPSA, SMAD4, ABHD5, DCAF10, PPP1R8, DNAJC3, PARP11, NDUFA10, GLUL, ADCYAP1R1, ANTKMT, IKZF3, PSME1, CYP4X1, RPS3, AKAP4, TBC1D17, ZNF223, PGGT1B, MYCL, PDE4DIP, CLXN, FRK, VAPB, MMAB, PERP, C3AR1, DNAJB13, PEX11B, CHAC2, KCNK7, CYP19A1, SPDYE2, DPYSL3, IL7R, SEC11A, STOX1, DYNLRB2, GSTZ1, KCNJ3, DNAAF8, SERHL2, ZC2HC1B, CYP51A1, FBXO3, VAPA, ZNF581, FKBP3, DTD2, RUBCNL, PSG9, TSEN15, MEIS2, SF3B6, MIB2, SCOC, METTL16, STUM, PLPPR2, ZNF710, GNGT2, BAD, SIAE, PPP1CA, CCDC92, ACP3, NUB1, GPX5, SYNPO, SNRPD1, RGL4, DPPA2, TOMM40L, XAGE3, ERBIN, VPS16, PLEKHB1, ALDH18A1, CYP3A5, OVGP1, ARHGAP5, GNAI2, SLC6A15, SLC35B4, PXMP4, LLGL1, INMT, HIKESHI, ACVR2A, DHCR24, PLSCR5, FIRRM, MCM10, IGSF1, PPP2CB, HOMER1, BRCA1, PMM2, JARID2, MTIF2, GINS1, NOS1AP, GK5, POLR3GL, CD37, CDY2A, LEPROTL1, LIPE, TAS2R41, GYG1, NRAP, VSIG2, EDC3, HIRIP3, CD151, NUP58, EDNRB, SPAM1, PAPSS1, WDR62, TMEM9, STOML2, ZNF436, BCL9, SPMIP8, KDSR, BABAM1, RNF212, REEP4, PEX16, SIRT6, OR2K2, ZNF317, IFNAR2, COQ2, HIC2, CHRAC1, TAB1, CUEDC2, PLRG1, HRK, CTSV, P2RX2, PMPCA, TMC2, EIF1, CAMSAP2, A4GALT, NUBP1, SFT2D1, FXR1, TCTN3, SAR1A, NFKBIB, TXNDC12, GTF2A2, ERGIC3, E2F8, TALDO1, APEX1, GALNS, ATMIN, BLTP3B, NDRG2, CYGB, WDR1, SELP, MRGBP, TMEM88, CLDN14, FBXL19, CABP4, WAS, NANOG, PCSK2, ACE2, VANGL2, DMRTA1, USP29, JAML, PIAS3, AMIGO1, TBC1D22B, RAD51D, TMA16, WRNIP1, CCDC42, TRAK1, RNF5, ARTN, SYNE3, C11orf42, GDF5, CYB5R2, PXDNL, EXOC2, KLC3, KHDC4, ZNF124, USP18, FKRP, GLO1, SLC16A9, ZFP90, BCOR, NSG2, TREML1, UGT3A2, UBE2R2, CDK5RAP3, GLYAT, ORM2, TLCD1, WRAP53, FCHSD2, AAAS, ZNF684, IL1RAPL1, OPRL1, RNF183, SLC35A2, GYS2, SPRTN, UBB, SPHK1, LPCAT3, AKR7A3, FGF14, PIK3R1, SREK1, CLCN5, RPL22, CCDC28B, SACK1F, SNAP29, IRAG2, DIMT1, CPSF6, RBKS, SLFN13, MED30, FSD1, IL32, BET1, TRPM3, RAB42, DAZ2, MYPN, NT5C, UBE2I, RPL18A, SORCS1, TMEM222, ZGPAT, CSRP2, TSEN54, RNF175, XPNPEP2, HCRTR2, MAPKAPK5, ZNF616, ANKRD40, RAB7B, MICAL3, ZNF75D, EMD, NAIF1, OXCT2, MPV17L2, TMEM80, SLC7A11, SWAP70, RBX1, SELL, NDUFAF3, PRKCG, ABCA3, NDUFB9, MMP13, BHLHE23, NDUFA5, MYOC, ITPA, FAAP100, ADAM23, PCTP, FOXC2, GGCT, DCDC2, IL17A, NAE1, EFCAB11, ACVR1, LBH, KRTAP1-5, FLYWCH2, PMVK, SF3B5, FKBP11, LRIT1, EPHA7, LTO1, GUCY1A2, TRMT10C, ADAMTS16, KCTD3, ZNF444, NELFB, IST1, TMEM39B, NANP, IRF2, MED20, SURF1, DCTN5, CRMP1, IQGAP3, TXNRD2, ATP9B, EIF4B, VCF1, RNF208, ZNG1B, CAMKK1, TSPAN31, XYLB, NEUROD1, ZNF195, LDHB, MAP3K10, PTER, SDHAF4, PDS5A, CALN1, RASL11B, CP, FOXA3, FILIP1, ALKBH7, NAP1L3, FIBIN, PBDC1, SCPEP1, MAP2K6, OAS2, CD300LB, ABLIM3, PCK2, TAS2R60, CAV1, EIF2S2, ARSA, PIMREG, CYP1A1, ADCY8, RBM5, OR10H3, NDUFB7, ARL2, FAR2, AGER, SNX9, PPCDC, VAMP2, SH3BGR, ZMYND8, SNX27, PEX10, SLC7A6, NMU, PER2, PTGDS, ISOC1, SPOCK2, MOAP1, EPHB2, ALDH1L2, PARVG, PHC3, ZNF593, DAZAP2, MAP4K3, RPS6KA4, MRPS26, MRO, SLC25A3, BPHL, SYT10, SMYD2, MRPS7, ZFC3H1, GPR3, EEF1AKMT2, TMEM131L, KIF16B, ALDH8A1, SCO2, GCM2, GNB1L, MRPS23, ARHGAP4, STX10, RAC3, DMWD, MRPL3, BOLL, CAPN15, CCDC40, FYTTD1, FTH1, MS4A5, BAIAP2L2, HHLA2, CRAT, ARHGEF5, CCDC24, PLD2, ZFP82, PEX11G, LTBR, ZNF517, AHDC1, FAM117B, EML4, CLEC1B, STON2, COX6C, TPPP3, FPR1, MPHOSPH10, CLIC3, RNF216, ZEB2, MACROD2, PRXL2C, TBP, SSR2, RHNO1, RANBP9, RCN3, MTMR3, FOXO4, UAP1, UBE2W, STXBP6, RBM34, TAS2R20, RNASEL, MT1E, HINT3, ADAM17, NME3, SERF1A, PSMA7, EHD4, NUDT4, PDAP1, SNX22, VTI1B, NCAN, PAF1, CYP3A7, STRC, UXT, SHH, CACNG4, PYGO2, OSMR, OR52I1, TNNI1, AACS, EEF2KMT, SLC6A13, ANGPT1, MRPL1, RAP1B, UBE2F, KDR, PHLPP2, ZNF774, ZFYVE19, SORT1, CD70, GPRASP1, MRPL11, PDPN, CHIC2, SERTAD1, WDR5, PPP1R1A, LDB2, BATF3, CA11, CA14, ZNF148, KCNK16, HSPA1A, SLC39A1, UBD, HIBCH, CLVS2, KCNB2, ENC1, DALRD3, ECPAS, ZNF576, HCRT, KRTAP5-6, DNAI4, PPIH, MYL7, DHRS7, MSI1, UBXN4, CSNK2A1, AMOTL1, ABAT, CYP27A1, KRT71, PTPN23, RAPGEF6, AQP2, DNAJC8, C4BPB, SPATA6, CASQ1, MFNG, ZNF26, SLC12A8, C7orf33, GLRX3, CLCNKB, SLC25A26, GSG1L, AP1S2, CSRP3, VCPIP1, MRPS34, SRI, POLD3, FZD5, PRMT5, PITX3, HAUS7, JKAMP, FAM171A2, BLZF1, TMEM8B, SLC35C1, IMPDH2, NKG7, COPS5, AMIGO3, ACCS, CCNK, FAM241B, FUNDC2, ZBTB33, TOR1B, POLDIP2, IGF2, DDIT4L, KCNJ8, PWWP2B, TRAF2, ZNF575, DYNLT1, TMCO1, MON2, ZNF254, ST6GALNAC5, SRPX, VNN2, TP53BP2, GRAP2, DEPDC7, ZNF99, STX5, ANKS1B, ARHGAP44, ZSCAN22, CSAD, NRIP3, KLHL29, ROCK1, LCN2, GPS2, PKD2, RIPPLY2, MMS19, IFT22, MATCAP1, B3GAT3, ADAMTS2, OR5F1, SEC61B, SSH2, SOCS2, RAB25, SLC2A11, AEN, USP53, HMGB4, LIMD1, AQP7, SMUG1, FAM228B, LRRC18, DAB1, HHAT, NSG1, OR2M4, TUT1, NDUFB5, PANX2, ZCCHC24, SFXN5, MAGED2, PRAF2, STEAP1, WDR3, RBBP9, HPCAL1, NUP85, CFAP57, FANCG, PRPF31, KLF4, RAD21, RHBDD2, HMBS, TBX22, LCE2C, IFT27, PCDHGA4, ZFTRAF1, PRPSAP1, ANGPTL1, TM4SF18, PCDHA12, DCN, YTHDF2, CASTOR1, GLRX5, ADAMTSL3, IMPG1, CDR2, EIF3J, CLEC3B, NME4, XRCC5, PIGC, TPD52, ERI3, ARHGAP11B, C22orf15, POLK, SRSF8
Column: MSB-12-863-s003.xlsx-Table_EV1_A_baits-Unnamed_2
Caption: et al, 2007; Temple et al, 2009, encompassing 143 bait and 162 prey ORFs (**Table EV1**)  Table EV1  Click here for additional data file

Genes (1782): CFAP68, ASL, TP53I11, C8G, GALNT14, BAG3, TBC1D31, GALNT9, LMNTD2, PECR, CACNG1, YES1, RABEP1, SCN5A, RSL24D1, LAMTOR3, KCNA10, DENND1A, TTC3, CIT, DCTPP1, INTS7, NOP2, CNOT7, PTCHD3, LRRC24, RIOX1, RGS9, TRIM69, KCNMB3, MPHOSPH6, CERKL, PLEKHG6, GLT6D1, YEATS2, KLHDC9, PLXDC1, LGALS2, SPIRE2, MMP8, APOBEC3F, ADORA1, SATB2, CDH20, ENTPD2, MMP1, TMPRSS3, EHHADH, FUS, ITGAX, ZDHHC4, MPND, SKAP1, CRHBP, LGI4, ZNF207, CPSF1, RCOR2, CDH10, GANAB, OR7C1, ZCCHC10, CYP4F2, PLCXD1, NDRG4, DHRS7B, FAM50B, LARP1, ZNF775, GAS6, LRRC8C, HCLS1, PPP1R26, ZNF746, ROBO2, DMRT1, UBQLNL, PIGG, PIWIL1, CAV2, CELF3, SPPL2C, POLRMT, SCP2D1, DRD1, PGK2, TIGD3, POLR3A, ERAP2, NPPA, NCAPD3, NOTUM, PLA2G10, PAPOLG, TBX21, TMEM151A, NCAPH2, CASS4, PRKAB1, PCSK1, DOCK6, ZNF692, VPREB3, SUN2, ANKHD1, CCDC198, TYW5, GAGE2A, ALOX15, ZFP69B, UNC5CL, CEMIP2, LEPROT, PMPCB, TTBK1, MORN3, XIRP2, SLC17A5, TMEM252, PDGFRB, AGBL5, WSCD1, SLC35A4, GAS1, CFAP45, ABHD16A, PLA2G4A, ITPRIP, C8orf34, RELT, ANKLE2, FSCN3, DCAF11, TBX2, STARD13, RIN3, CHM, COG3, DDX49, QKI, SP8, GTSE1, PLEKHH3, BEST4, PPFIA1, PTPA, PLPP4, DSP, SLC35E2B, ERVW-1, CLDN9, MIXL1, MAP3K5, ACAT1, PYCR1, CLEC16A, OSBPL10, SOX3, LCE1D, HMGCL, ALG11, KLRC4, HSDL2, ENKD1, PRRT2, EPHX2, SPEF2, TUBGCP2, ATP2A1, TRIM22, ZNF329, PITPNM1, SLC1A3, NAB1, IL36B, KLHL33, HORMAD1, APOBEC3A, POLG, SELENBP1, PMS2, BEST1, ABCA1, CREBRF, UGT1A4, IFIT3, BICDL2, PIBF1, DNM2, TRAF3IP2, LRPPRC, TARS3, TGM7, SLC30A2, TNIK, CACNA1C, PLXNB1, MORF4L1, HYKK, RCE1, RNF113A, CERK, ACBD5, METTL5, NEUROD6, CUTA, SQLE, SV2C, TRMT10B, GPD1, SLPI, TBC1D9, ONECUT1, TTC21B, FSD2, KDM3A, TTYH3, ABCF1, RASGEF1C, CDCA2, HSPBAP1, AMMECR1, CDC50A, CETP, IQCB1, ZNF230, GTPBP3, GNB1, PRSS36, CDH7, EPX, MATN2, TMC1, SLC23A3, MATN3, SLCO2A1, ACBD4, TTC23L, PUS10, FRS3, PATZ1, CSGALNACT1, OR10H2, NPTXR, MAX, GBP4, SPTBN1, ENPP7, CDHR4, RPA1, FPR3, PIGV, SRARP, DDX18, RAB3GAP2, APOM, GGA3, TAF7L, NAA15, H2AC20, MTFR1, RPL12, TCF7L2, CCDC121, MAP3K12, B3GALNT2, ZNF541, PLSCR1, KPNA5, KIAA0232, THBS2, SAMM50, H2AZ1, ZKSCAN8, NAP1L2, TARS2, FZD7, AOC3, ITGB5, BCL2L2, DBI, EP400, CHP2, POU6F2, CBS, ENPP1, SLC4A1AP, MAPKAP1, IRGC, SLC48A1, MAP4K2, PDZD4, ZNF25, HSPB7, CD302, INSL4, MACO1, CDC20B, ABHD15, TTLL4, BRMS1L, DRC11, MTUS1, TBC1D1, NPR3, GTF2H5, TPT1, SPTLC2, HEPACAM2, SCARA3, SH2D1A, MPLKIP, IGDCC3, TRIB2, CSK, MIPOL1, VAMP5, PKD2L1, ADAM21, LRRC46, MTURN, KLHL27, GABRE, TAPBPL, LILRA5, SLC28A3, NR2C1, VIPAS39, ZNF394, AIMP2, TRMT11, ATG13, ZNF804A, SLC28A2, LCE3A, PIK3R5, SOX8, CHRNA6, RPS20, NARF, PLEKHG4B, C19orf12, PLCG2, ASPSCR1, SOX21, LRRC56, POFUT3, UBE3A, RNF31, KHDC3L, KRTAP1-3, GLCCI1, PNMA1, TMTC1, LRRCC1, MAGT1, VPS37D, MAP3K7, SKA2, NUDCD2, MRPL55, CGN, DAXX, PLD3, AKR1A1, AGO3, MORC3, FGF8, STING1, PALMD, SLC2A7, PTK6, HTR2C, EFCAB6, IFNW1, NIBAN1, ANK1, LCE2D, ZNF35, RAB11FIP4, SP3, MIS18BP1, LURAP1L, NT5DC2, EIF5B, SRP54, CHCHD10, EEF1A1, DNM1, WDR93, COPG1, DUSP12, RIMKLA, POSTN, HAPSTR1, AGBL4, RINL, NUP205, COL3A1, SEC13, SRCAP, ZSCAN16, THYN1, ELAC2, ZNF830, TFAP2C, MUC20, DUX5, ZDHHC12, TCHP, CFAP251, SSH3, CCT7, FSTL5, ZSWIM3, LRRC41, EME1, DICER1, RPS6KA1, DNAL1, FAM163B, STK39, MYH2, DZANK1, PLAAT2, AMIGO2, DCST1, STK3, TMEM161B, ARHGAP45, LRCH1, DTX1, SPATA12, RAB11FIP2, SAFB2, MLLT3, ARHGAP22, ACADVL, CTSO, FCER2, SLC41A2, UBE2J1, OPN1MW, GNB4, GABRG2, SPTLC3, FIG4, AP1S3, TAS2R7, CCDC47, P2RY13, SEPTIN4, WRAP73, FLAD1, XKRX, C1QTNF9, SMARCD2, SUPT3H, SLC2A3, MTA2, CTR9, VEGFA, NDUFA3, GLRA2, NBPF3, RABGEF1, RIOX2, ITPKC, RTCB, DEFB115, OVOL1, PTGES, DOK4, AUTS2, LMBR1L, NSMF, TAX1BP1, PILRA, PSMD2, RNF213, ZNF322, MFSD6, DDX10, BOLA1, DMXL1, NRIP1, PGM1, MAP2K3, B3GNT8, PARVB, CWC22, PUM1, CELF6, RPS14, SKA3, PRSS38, GJC3, SRSF6, ZFP37, TMEM255A, GGH, GRM8, FCGR3B, TRIM39, GNRHR, PFAS, MEGF10, PLEKHG5, KREMEN1, IRX4, CCDC142, OCRL, POTEH, CTSB, URGCP, ZFYVE9, TMPPE, PHKA1, USP54, ZNF417, SLC5A10, HELZ2, HEPH, CPN2, ACTN2, MTHFD2, SNX12, LACTB, DPP7, HELB, AGAP1, LARS1, SACK1C, SIAH1, RAI1, DSC2, CFAP43, GPBP1L1, PPP2R3A, TNNC2, MYRIP, SIX4, C20orf173, FMO4, CMC1, ARID3B, MYLK3, FGD4, DCAF7, LGALS14, TSLIG3A, MYCBPAP, NOP9, ZNF135, LYSMD3, PRR30, RBM39, BCL7A, CATSPER4, LRIG3, COL23A1, UBLCP1, INPP5E, HTRA4, SORL1, TECPR1, RAI14, MKKS, DEGS1, WBP1L, SELENOO, DISP3, PABPN1L, SLC38A1, HEY2, PADI6, KIAA1958, CDK7, TACSTD2, CCDC62, DSTN, TSPY2, ANGEL1, WASL, PYCR2, RCBTB2, PPP1R11, FKTN, P2RY10, CLCNKA, RYK, HBM, FTCD, SCRN1, FAM3B, IER5, HDAC8, ADAMTS5, RAB6C, KRT83, INSL5, ADPGK, MYB, MINPP1, TAS2R31, C14orf93, GK2, ADAMTSL2, PLPP1, MTCH1, C16orf89, HS1BP3, TNKS2, TRPC3, SHKBP1, ZBTB17, NUP153, PLEKHA1, NOXRED1, EXOC1, CCDC17, NFKB1, TTF2, DDX11, TRIM21, MON1A, THEMIS2, GPC5, GFUS, BHLHA15, RTF1, AKNA, LONP2, C2CD2L, SMAD3, PPP3R1, ZNF410, ZC3H18, CEP63, PGAM4, BLOC1S4, PELP1, ASTN1, DCAF4, SH2D1B, CDK12, POGZ, BARD1, NPEPPS, ANXA2, SEC24B, ALKBH5, PHF20L1, WARS2, CIRBP, MYL12A, ANGPTL2, ETV6, PRKCE, OR10H1, MOV10, GIPC3, EPHA8, AKR1C1, ZNF526, PTCHD4, GK, PLAGL1, NDUFV3, HNRNPH1, ZBTB12, NAA50, ALS2CL, XIAP, ERCC5, WHRN, FAM217A, TNNT3, P4HTM, SEPTIN10, SERPIND1, CELA1, ZNF718, ANGPTL6, ZNF528, FZR1, ATP5F1D, PIK3R4, SAA2, PDX1, SLC4A1, MYG1, STRN3, RPE65, DCP1A, DDX60, HJV, TBX4, ASH1L, CACTIN, LIMS1, EGFL6, PLEKHG4, ASPHD2, MPZL3, NTN4, SPATA16, SLC9C2, NCOR1, ZNF598, BYSL, KMT5A, CHRND, CAPN9, RFC5, NDST1, DNAAF11, SHMT2, ZNF512, C22orf31, GABBR1, SLC16A4, DCAF12L2, BPIFB1, NOMO1, SRD5A2, XKR3, SPATA2L, NPTN, ZNF205, PPIP5K2, TXNRD1, KRTAP15-1, LRRC49, CHRM5, FEZ1, TSTD2, FAF2, KLF10, EVC, KRT82, PIGN, SPATA31A7, ETS2, MYDGF, EHD1, EIF4ENIF1, USP19, CHN2, KCNA2, JUNB, RABL2A, MIA3, ITGA2, PCDHGC5, SPATS2, PCDHGB4, MRPL14, SMCR8, CYC1, FAM78B, NCR3LG1, OXT, RRP12, GFM1, EXOC3L4, LASP1, GDAP2, EMCN, OR52K2, CPLX3, GALNT1, VASH2, LONRF3, PRMT9, KIF6, GIMAP1, SMTNL2, KCNJ2, PCED1A, CDA, STAC3, TSR1, SH3YL1, DYNLT2, BDH1, NDUFV1, HACD2, SLC31A2, PCDH17, RNASE1, DLL1, STIMATE, TRAPPC9, TTLL12, TRIM73, NUP155, UPK3B, USP1, PLXNC1, CIMAP1C, RGS7, ABLIM2, DUSP8, ZFP36, IRX2, MOCS3, PTGR2, CXXC5, DCAF17, TYRP1, MYT1L, YPEL4, RARG, GNAQ, MRPL54, PIAS2, TIGD4, METTL4, ZG16B, GAS2L2, GNL3L, DAGLB, MCUR1, GLG1, ERO1A, BICD2, MGME1, KRT38, PLIN5, C5AR2, CDC45, ANO6, GALM, CDKL5, CARD9, PTPN14, CEP20, RDH5, SLC14A2, RPL39, FGF17, LGALS7, ZNF529, CHRDL1, ARPC5, HERC3, CTBP2, DNTTIP2, TAOK3, OTOR, UFL1, WNT3, CSAG1, P3H1, ZNF165, FGFR1, CAPNS1, WDR7, HAPLN1, PPP1R21, C1S, GTF3C3, TOM1L2, C8orf48, MAK16, GALNT4, MNS1, SLC52A3, IFIT1B, BTF3L4, SEMA3G, MYO16, TECPR2, GMPR, NSMAF, ADGRG3, SDC4, PODXL, SHROOM1, CYP4V2, MAGEB2, SUOX, TSPYL5, TNFRSF13C, EMID1, ANXA1, C10orf95, RAET1L, NFYA, LGR6, SETD3, GTPBP1, AQP11, KDM5A, PATJ, ATF7IP2, HLA-G, CLYBL, KRTAP4-11, PTPRU, FAM222A, CD274, COMMD1, AXL, PLAA, ZFP28, IFNAR1, CEP120, MEF2A, ADAD2, KRT1, LARP6, TMEM60, RASSF9, CCNH, CDHR5, KRT24, GALE, NOBOX, GSPT1, SPATA18, ORC2, DDX28, CYFIP2, NOD2, TMED4, FGF5, GPC4, ANXA10, RFT1, OR2S2, TIAL1, ZNF20, FBXO4, PRG3, SARAF, MARCHF6, ITPRIPL1, RMND5A, VCX, KRT26, NEK7, TRAF5, NOP16, CETN3, ABL2, MRGPRE, CCDC172, DUS2, NTM, FANCC, CXCR6, C22orf39, DEUP1, GPM6B, VEZF1, NRARP, CPNE7, MZF1, MAML2, TIE1, PITPNM2, CTNNA2, RAB27A, IRF5, CABS1, ATF7, TUBA3C, TOB1, NUDT18, TRIT1, CPEB4, ZFYVE16, USP10, SLC39A6, VASH1, CEBPE, AARD, POLD1, CCND1, KRTAP5-4, ZDHHC24, COL5A2, CEP15, POLG2, PLCB3, EXOSC9, SAAL1, DNAJC7, CWC15, TDRKH, ZC3HAV1, LIM2, MYCN, RNASE6, HS3ST6, SLC4A3, NDUFB10, GSE1, IFT140, WDR70, BNC1, KIAA1143, P2RY8, TBC1D10B, GYPA, FN3K, TMEM135, ZFP69, DDHD1, NT5DC3, MSH6, ZNF670, GNS, C19orf33, ENTPD8, ETAA1, FAM149A, DNMT3A, ELAVL1, KPRP, ISYNA1, NRM, PPHLN1, HPGDS, CCDC60, MAGI2, YLPM1, DDO, SLC25A21, ZBTB1, FLNA, LEF1, TYK2, IFIT5, ZNF750, KHDRBS2, NDEL1, PKN1, SH3D19, CREBL2, STRN, SLC16A10, NDE1, RAB41, SPATS2L, HEXD, PGA4, ATP8A2, AGR3, CHPF2, GABRA3, NUP93, PARD6B, ORMDL1, ERLIN1, ZNF197, DNAJC10, SWT1, MLLT6, SERPINA12, PEG10, DPH2, NCKAP1L, OIT3, AFMID, IGFLR1, MCEE, PCDHB2, DCC, ACTR3, UBXN11, CTNNA3, SH2D4A, DDI2, RAB34, COLGALT1, EMX2, HEATR1, PCDHA4, ANXA9, SLCO5A1, DZIP1, SNX31, ARMCX4, FANCL, ST6GALNAC3, SLC38A6, PCGF2, SIGLEC7, PKP3, CDS1, PLA1A, THOC6, PKD2L2, NUP35, NAGK, MPPED1, RGS14, SCARB1, HNRNPA1, ANAPC1, CNR1, SHLD2, NFATC1, MYL1, ADRA2A, CDK13, ZNF365, MUSK, COX8A, CCT8L2, ALDH3B1, FANCB, REN, RGS11, TMEM68, WDR54, DEFB103A, SPRN, OR51B2, LATS2, CIAO1, EIF3I, RRP1, RAB3IP, BAG5, PHF14, CUL9, BBS12, KNOP1, HTR3C, CFAP36, MPEG1, LDAH, GAL3ST4, NAV3, SLC9A1, MYOM3, NAPB, MASTL, RBMY1F, ALG1, ARHGEF16, XPNPEP1, EFEMP1, ADCK5, GCSH, DKK2, MRPL45, KCNAB1, KCNA7, PPP1R27, MMP15, TGIF2LX, TBCC, ZFP57, CDK18, TRPC6, PPP3CB, CHSY3, MDGA1, VLDLR, INO80B, AXIN2, CEP19, TCF20, COX6B2, AGT, TSNAXIP1, PLXND1, CCNJ, CELF5, TTC28, CEMP1, SNX32, SLC30A8, HTR3D, SYTL1, RFX7, NUDT3, FGFR2, CCDC12, PCDHGB3, MAP2, PPIL4, MPHOSPH8, REDIC1, LRRC71, SLC41A1, CPNE4, MYO18B, TXLNG, SLC32A1, ITPKA, FGR, SLC22A5, FGF3, DRD5, FBXW5, ZNF689, SLC17A1, YOD1, KAT6B, CHD1L, PCDHGA10, SLC16A11, TLX1, ADRA2B, EBF4, ZNF766, UFC1, SNPH, COLQ, ALPG, MAGEE2, PLIN1, ADIPOR2, ELOVL2, GDF11, GBA3, OR6C2, RANGRF, RP2, CADM1, SLC25A22, TTC29, CLSPN, ARHGEF17, GPRIN3, KYAT1, GSTT2, CACNG7, SFXN3, MFAP1, ZNF81, IL12RB2, ACOT7, ECT2, AGO1, AMPD3, NALF1, IL2RA, CD163, HOXC10, OR7A17, PANX3, CPNE9, SP4, CPVL, LRP2BP, RTN4RL1, ERAP1, SLC9A5, DVL1, LRRC28, OR51B4, CCDC157, TLE4, PRPS1, UGDH, OR51A2, MDH2, CNOT6L, TMEM25, PROC, ATP1B2, TAS2R4, MEDAG, FAM3C, DAND5, PER1, HCN1, SLC38A5, KCNE2, ACY3, LUC7L3, CFAP46, CNOT6, ODAM, CD5L, SUFU, CTNND1, PTCD1, APOL2, FRMD1, ICAM5, WNT4, GRAMD1B, POPDC2, LHFPL6, NHERF4, IFNL2, PCDH12, DPEP3, ANGPTL7, IL1R2, CENPM, MAK, SLC5A2, MYL6, ASIC1, ISL1, ZNF544, RPL24, PRB4, PEX26, ZNF560, NUP54, PBK, NMUR1, EVA1B, FLT1, TMEM144, PSTK, STEAP1B, POLR2H, CLK4, PTPN22, HNRNPH2, RCOR1, POGLUT1, ASAH2, PRKAA1, MPV17L, OTUD7A, TRIP6, VARS1, S1PR2, CGA, OR5H1, TONSL, CASKIN2, SRA1, SPINDOC, ARCN1, SASH3, LPCAT4, ARHGEF6, ZNF772, TACC2, SLC49A3, SCLT1, KCNS3, C6orf141, NXPE3, ALDH1A1, EIF2S3, CACNA2D2, ARPP21, ZFP36L1, CS, FBP1, GET3, KLHDC7B, PTPN13, RNF8, ZNF236, SYT5, QPCT, MAPK8IP3, AFTPH, SRD5A3, LIG1, FOXN4, ZFP3, ALG10B, TPX2, KNTC1, GNAL, FBN3, PTBP3, ENTPD1, TPGS1, IL22RA1, MRPL35, BUD13, SH3BP4, MAMSTR, UBE2B, WDFY1, MYH10, CILP, PSMD7, MEPE, UIMC1, CCDC33, SIRT1, FAM133A, HR, FOXRED1, ASB16, GPR78, SEMA6B, CPT2, ALDOA, TSBP1, DIXDC1, HRC, FAM222B, EIF4A2, SLC19A3, ZIC1, RTL3, VIM, PSMB5, ABT1, PCDHAC2, VIP, KIF1C, BRS3, CFD, NUP37, ITLN2, KIRREL1, SAMD9L, ZNF627, CDH8, CES1, P2RX5, CYP2B6, GPRASP3, PDZD7, GABPB2, ST3GAL3, ZNF646, PHKB, SLC4A2, RBBP6, RPH3AL, CD320, CCHCR1, PALD1, MUS81, PLD4, NPFFR1, ABCB7, SCUBE2, SLC36A4, SLC12A1, FLT3LG, MPO, BBOF1, C1orf162, ELAVL2, NELFE, NAF1, CCNJL, LPIN3, TRPM5, MGAT4A, SMARCAL1, SLFN12, NPB, IFNA17, PNMA3, CTU1, PDC, ATP8B3, PRAMEF17, CDK15, THEM5, OSBPL3, PMP22, ARPC1A, CHRNA3, CENPI, FBXL6, FUT4, FBN1, TCAP, RASA4, STK32A, ZC2HC1A, SFXN1, ZNF837, ACBD3, NLE1, SEC23B, ZNF324B, DYNC1LI1, EXTL1, FOXD4L1, LRRC14, NBEA, ABRAXAS1, TULP1, MARK1, SLC5A6, SLC35E3, MCM4, BAG4, MST1, A2M, OPHN1, NUTM2F, GPNMB, PSMF1, ULK1, MBNL1, RBCK1, EMILIN1, CYP4A22, EBF2, FOXO1, ZNF687, TTLL6, WDR64, STRA6, ZNF12, TAF5L, NFE2L3, GIPR, RBP7, SRMS, SLC38A7, PITX2, ERCC3, RASL11A, SLC60A1, GABRA4, AVIL, MBD4, RECQL, SLC25A30, CNBP, WDR83OS, COG6, ABCF3, PDZD8, POU1F1, CDH4, C1orf54, EGR2, PRDM8, NEO1, SNX3, ZNF8, SZRD1, MPI, ARHGEF3, RDH10, CYTH4, SF3A3, TRPC4AP, FOXR2, BTBD3, ABCC11, ZFP2, TYRO3, ANKRD34B, IFT74, COBL, PBOV1, FZD6, GATD1, GATAD2A, TLR1, CREB1, IFNL1, SLC25A48, TRIM62, RANBP3L, RAD18, ZG16, MISP, DPF3, SLC15A4, NACC1, ZNF618, MTMR2, PTDSS1, NTSR1, KHNYN, SGK3, NINL, NEK10, NR2E3, FBXL4, CYP1A2, KCNN1, ELL, SORCS3, MYO6, FADS6, PRAMEF2, TMEM120A, SKIC2, CYS1, PRMT2IP, AMZ2, COL1A1, UBE2O, TMC7, PLCD1, RXFP1, PELI1, SUSD6, FAM161B, SUCLG2, IFNA1, CCNT1, NUDT11, LAMA3, GPHB5, TLCD5, KLF17, CDT1, SRSF4, MSS51, LONRF2, PCDH11Y, USP22, SULT1A3, LHX3, RIN2, UHRF1, WWC1, LYPD5, GABRA5, OGFOD1, IGDCC4, BOLA3, ERO1B, SHC1, DHX38, UBR5, CCDC6, OBSL1, CPA5, TAB2, WSCD2, FGF16, CLCN4, ANXA5, GBA1, REXO1, FCHSD1, NMS, UBA52, HABP2, STRADA, KRTAP5-1, FAM135B, CLVS1, TBC1D10A, GPLD1, SMPD1, RUVBL2, EPHX4, RTN2, PCBP1, HUNK, CGNL1, DOK7, DNPH1, ADAD1, GOLGA3, FBXL12, CATIP, VKORC1, NTMT1, ITM2A, PARD3, PARS2, TMEM38A, IHO1, KCNS1, RBL2, BPNT1, COIL, ZNF843, SAT2, SYT6, KRT13, MTMR4, CYB5D2, LIPG, IRX6, DNAJC24, PYROXD1, DCAF12, CD2BP2, DEDD, MVP, TAS2R43, ELAPOR2, PGAP3, NLRP8, APOL6, LCOR, SEMA4D, COPA, SCYL2, PCDHA6, MRPL30, TSLIG3B, BRPF1, CPD, PRKG2, FANCE, ATAT1, SPINK6, KATNA1, CACNB4, TTC17, AMOTL2, TRMT10A, ZFYVE1, FBLN7, TRMT61B, EML3, CREB3L4, AKR1C3, MON1B, LSM14A, RALGDS, ZRANB2, MN1, CKLF, GRXCR1, H3-4, CYBB, BCL7C, CHL1, CORO1B, TCF19, FHIP2B, ACTN1, FOXH1, ZBTB43, SLC6A14, MYH6, PRR14L, NCAPD2, ATP6V0C, OR5P2, ACO1, IFT80, PRPF18, MIP, SLC39A5, HSFY1, RBP5, PDE6D, RETREG3, GP5, VPS4A, CTAG1A, HS3ST1, OR5AC2, MECP2, FIGN, NEK5, BLOC1S6, SCT, RASAL1, ZZEF1, EPHB6, RASGRP1, MC1R, KIAA2013, ZMAT1, SLCO2B1, CFAP65, HEMK1, ZBED8L, ABR, TFAP4, RAMP3, LILRA2, HTRA1, ZNF33A, DNAJC15, VIPR1, CREB5, NKRF, MELK, SLX4, SLC2A9, BTBD2
Column: MSB-12-863-s003.xlsx-Table_EV1_A_preys-Unnamed_2
Caption: et al, 2007; Temple et al, 2009, encompassing 143 bait and 162 prey ORFs (**Table EV1**)  Table EV1  Click here for additional data file

Paper: PMC4848762 (part 3 of 4)
